Paper: PMC9721617
Gene lists read by software from the paper's tables and supplementary files (Rummagene). Names were converted to human gene symbols, whatever the organism studied; row order is not kept.

Column: elife-79661-supp1.docx-17-Markera
Caption: the allocation of control between the two systems. As evident from Figure 3 (and **Supplementary file 1a**)  Supplementary Data and Model Summaries.(a) Estimates and CIs of fixed effects of the Bayesian logistic regression predicting staying behaviour. Q2.5 and Q97.5 are the 2.5% and 97.5% quantiles of the posterior parameter distribution. For details on how the posterior distributions were calculated refer to the code online (Ami = Amisulpride, Nal = Naltrexone).(b) Results of a Bayesian logistic linear model predicting percentage correct from drug groups.(c) Mood in mean and standard deviation at time of pill intake (T1) and 3 hr later (T2).(d) Drug effects on differences in positive PANAS scales (centralized) between sessions. Drug variables coded as follows: nal is as dummy variable for naltrexone (1 for naltrexone, 0 otherwise), ami is a dummy variable for amisulpride, and serum_ami is a dummy variable for serum (1 only in the high serum group, and 0 otherwise). (e) Drug effects on differences in negative PANAS scales (centralized) between sessions. Drug variables coded as before. (f) Drug effects on session differences in ω, including mood at baseline, difference in mood from baseline and working memory performance as covariates, as well as sex, age and weight as moderators of effects. Drug variables coded as before, all other dependent variables scaled and centralized. (g) Drug effects on session differences in η, including mood at baseline, difference in mood from baseline and working memory performance as covariates, as well as sex, age and weight as moderators of effects. Drug variables coded as before, all other dependent variables scaled and centralized. (h) Drug effects on session differences in ω, from genetic variables. Drug variables coded as before, all other dependent variables scaled and centralized. (i) Drug effects on session differences in ω, from genetic variables. Drug variables coded as before, all other dependent variables scaled and centralized. (j) Description of participants in terms of body mass index (BMI), age and sex with mean (m) and standard deviation (sd). (k) Distribution of genotypes. (l) Number of participants per drug group used in analysis
Genes (5): ANKK1, CDH13, BDNF, OPRM1, PPP1R1B
